Paper: PMC6417131
Source: Rummagene, which extracts columns of genes from supplementary tables. Genes are given as human symbols even where the study used another organism, and not in the table's order.

Column: 12916_2019_1293_MOESM1_ESM.docx-0-Gene
Caption: Genetic predictors, i.e., single nucleotide polymorphisms (SNPs) strongly (p value < 5 × **1**)  Table S1. Characteristics of all genome-wide significant genetic predictors for linoleic acid (LA). (DOCX 64 kb)
Genes (17): TMEM258, JMJD1C, FADS3, FADS1, PDXDC1, DAGLA, FEN1, BEST1, REEP3, FTH1, RAB3IL1, SYT7, NTAN1, MYRF, INCENP, SCGB1D1, FADS2
